Paper: PMC8695579
Source: Rummagene, which extracts columns of genes from supplementary tables. Genes are given as human symbols even where the study used another organism, and not in the table's order.

Column: 41598_2021_3907_MOESM7_ESM.xlsx-Comparison_to_Doll_et_al-Gene_Name
Caption: healthy ventricles, while in diseased hearts the term was much less significant (adj. p-value: **4**)  Supplementary Table 4
Genes (846): KIF13A YWHAH RPL30 NDUFS8 ADH5 MFGE8 MYO18B POGZ SARS2 NCBP1 SSRP1 KHDRBS1 PSMD3 IGFBP5 MACROH2A1 HRG NIPSNAP2 HP1BP3 VDAC1 FDXR RPS23 DPYSL2 PSMC4 NDUFA5 FYCO1 ABHD10 XRCC6 ISOC1 TUFM IVD TST ITGB1 CFL2 MBOAT7 MAPK1 ALAD SPEG CKAP5 VASP LAMB1 LONP1 NDUFS7 CTNNB1 GCAT MPI ECHS1 MRPL22 PSMD12 PCMT1 GLG1 ACOT1 NDUFS2 IMMT C1QBP ME2 LMNB2 GNG7 KPNB1 MRPL44 AK1 PURA ADSS1 NDUFB4 FEN1 SNW1 NDUFA10 USP9X DPYSL3 IPO7 PFKP SUOX UTRN ACSL1 DDX17 DNAJB11 MYH4 NDUFB5 ACTG1 PRDX1 ACAT1 PLEC RBP1 BCLAF1 TNNC1 MLEC DECR1 EEA1 SMARCC2 SMCHD1 SRL VDAC2 MYPN NUP54 SPHKAP XRCC5 SPG7 UCHL3 FIP1L1 HPX ALYREF RPS12 MRPS22 RO60 SPAG7 MYL6 CCAR2 MACROD1 PRPS1 SLC25A1 AP2S1 SRI MYH14 NDUFAB1 SSR1 FAF2 MYO1C CTNNA2 PSMD13 ARPC5L FABP3 GLRX3 TPR VTN PDK3 ATP5PO IARS2 PLCXD3 NAP1L4 CAVIN4 COL3A1 SYNE2 NUP205 CAVIN3 SLC25A3 HSPB2 NDUFB11 UQCRQ NFU1 FGA PHB2 LEMD2 HOMER1 SEC63 PSMA6 RMDN1 PGRMC1 SH3BGR LRPAP1 PRUNE1 FH GBE1 RAP2C PREP PACSIN2 TSC22D2 IMPA1 ERH CDK9 RPL14 NOMO1 KTN1 LACTB H1-5 MYOF APOE B2M BCAP31 TUBA4A CKM PNPT1 NCAM1 SNRPA TP53BP1 SORBS2 EEF1G AEBP1 ARFIP1 TMEM109 EMILIN1 SF3A1 RAD50 APP MATN2 NDUFB10 SERPINH1 MANF COPB1 HDHD3 AGRN CLYBL ALDH2 TUBB2B ACADS HSD17B4 DAG1 BDH2 NFS1 MAP1S ABCB7 GTF2I SLC8A1 HRC SND1 ACTN1 AARS1 TIMM50 PNN CYB5R1 NCKAP1 CYCS CUL3 NEBL PSMD5 ACADVL MVP RANGAP1 RPN2 BCKDHB COL6A3 SIRT5 SNRPD1 CENPV PDLIM3 PSMD1 S100A13 TIMM9 TPP1 RHEB FSCN1 TRIM55 LAMA5 CRYZ SMARCE1 CPPED1 RBM25 TGFBI CNP MESD WDR37 MYL2 RYR2 MB CLCC1 UBE2M RPS11 STT3B RUVBL2 ENO1 UQCRH TUBB6 ERBB2 DCXR TRIM25 CASQ2 TMED4 AP2A2 MYH11 NDUFA12 P4HB ATP1A1 NDUFA8 LAMA2 ELAVL1 ATP1B1 EPB41L3 PLXNA3 EIF3E DHTKD1 HDGF DUSP3 ZNF207 AP2A1 PACSIN3 DBI ATP5F1B APRT MYH13 RAB7A CCT4 MTUS2 MPST TBC1D4 TOR1AIP1 SERPINA1 NT5DC2 RPLP2 TUBB4A ATP5MF-PTCD1 LETM1 RPL27 TAGLN GYS1 NES TSN MRPL55 HDLBP HSPD1 ETFB SLC25A4 RAN IMPDH2 RAB10 ANXA3 TIMM8B LIN7C SMU1 C4A SCRIB ROCK1 CORO6 HSDL2 TTN CKAP4 MSRB3 MRPL50 CRIP2 BDH1 ARPC3 LMNA DBT RPS18 LRRC59 RAB6A LMOD1 ATP5MG MRRF MLYCD AASS PARP1 IDH3A UQCRC2 APOC3 TBL2 NDUFA6 PFKL PSIP1 TMSB4X CYC1 GOT2 NUP43 NDUFA11 RPRD1B MRPS23 NLRX1 LRP1 UBE3A COL14A1 MSH2 LPP EIF3L MFAP2 NDUFB3 APOBEC2 CELF2 AK4 UQCRC1 HSD17B12 SLMAP WNK1 S100A6 AP2M1 HSPB3 MCM7 DSG2 H1-10 A2M STAT1 MTX1 ACTR2 EHD3 ACTN2 ATAD1 PSMB2 CADM1 GOLIM4 ACAA1 CAPZA1 MRPL53 EPHX1 MRPL4 MRPL1 HADHA RPL8 CASK EHD4 GOLGB1 ALDH5A1 ZYX RBM14 SFXN3 LAMTOR1 EIF5B CDH13 ERP44 PITRM1 RBMX COL18A1 VAT1 CAPN1 TNXB ATP5PD DAP3 MYL4 VPS25 TSTD1 COQ6 SRRT COPB2 ABHD11 NAP1L1 TUBA1B UPF1 COX4I1 TMX3 LCLAT1 SRPRB NDUFA9 PUF60 TSFM ATP5PF MFAP5 HNRNPA0 ARL1 PBDC1 MRPS5 PTBP1 TIPRL NDUFA7 SFPQ SSR4 BOLA2 PLOD1 CSTB PXN HDAC2 NAV1 RPN1 AAMDC GOLGA3 NDUFB7 AFG3L2 FASN AHSA1 NDUFV2 HADHB DNAJB6 ITIH1 PCCB PAM MYEF2 PGLS MYL7 IST1 XPO1 PTK7 RANBP1 RPL10A CD109 HSPG2 ATP5ME RNMT PTPN11 SCARB2 MYL9 NPEPPS ITGB1BP2 GNAO1 PROS1 ACTN4 VARS1 MRPL37 DKC1 LSM4 MAOA MTHFD1 RAD21 SLC25A24 GNG12 SLC44A2 H1-4 NPPA NDUFS4 LDHB VPS45 MRPL41 TCP1 TF OBSCN FLII SDHA BASP1 HTRA2 ATE1 COL12A1 SF3B3 RPL18A SNX6 EXOC8 ATP13A1 MECP2 MRPL2 MYH7 SNTB2 BCL2L13 TNNI3 CDH2 RSU1 ERC1 DDAH1 TPP2 SRSF10 ALDH7A1 EXOC2 KANK2 TMEM65 LSM8 AUH PRPF6 RAB9B PGM1 THRAP3 PARVA UBQLN2 S100A1 DUT COPA ARVCF S100A4 LGALS3BP SLTM USP5 ACADSB SACM1L SPCS2 CXADR PGAM5 SSBP1 PDHB ERLIN2 RPA1 SCO1 ENO3 COX5B TINAGL1 MYDGF ELMOD2 COL6A2 HIBADH RBM20 COL1A1 MIX23 UBE2L3 NPNT NONO SFN AIFM1 SDHB PYGL PPP1R12A MRPL40 CORO1C HMGA2 TMX4 ACAA2 HSPH1 GLOD4 TRAP1 TXN CCT3 CHCHD3 RRBP1 NDUFB6 DAD1 ACOX3 NDUFS5 PYGM OGN CCDC141 AK3 AGPS GSTM2 PPP2R5A COL6A1 GRPEL1 SUCLG1 NSF TMED10 RRAD PRKAG1 CNDP2 FLNC CBR1 NIPSNAP1 CLU RTCB GLRX5 DFFA DBN1 ENO2 FARP1 HM13 TSLIG3B NDUFA13 GPX3 NDUFA2 PPA2 YARS1 HSD17B8 SNRPA1 MAPRE2 SCRN1 CMAS AGL APMAP TPM2 NOP56 MYOM1 PMVK ACSF2 DCTN3 PGP CPOX ASAH1 FHL1 TMEM201 SRP14 NUP210 PTGFRN ECH1 EEF1D TMOD1 DDX42 TLN1 MYOM3 HCN4 SEC22B RPL4 HUWE1 ATP6V1B2 LYPLAL1 ACOT9 MRPS27 PSMC2 AKAP12 COX5A WARS1 SLC25A6 NUCLEOLIN VWA8 PTCD3 POSTN MAGED2 COX6B1 DARS1 MOGS H1-0 SNX12 PGAM2 HP CRAT WDR5 FMR1 GFM1 CUL1 ACO2 GPC1 XIRP1 VDAC3 PON2 LTBP1 KRT18 PDHX KCTD12 DNAJA3 RAD23B HMGB2 SERPINB6 SNX2 ACAT2 NASP STOML2 RPL32 CTNNA3 FBN1 ANXA1 CBR4 SPON1 NPLOC4 EPS15L1 PSMD7 LRPPRC PKP2 UGDH PPP3CA PSME2 GTPBP1 NDUFS1 MYH9 CLIC4 YWHAZ MTDH TARS1 PRKAG2 CLTC LAMP1 HMGCL CRYM NDUFB9 TIMMDC1 PRPF19 MYBPC3 CANX DDX3X COQ5 FLNA ADD3 DHX15 FIS1 PTGES3 NUDT5 COL1A2 MYH6 CD47 RAB35 GRB2 ATP1A3 CALD1 ARHGAP1 BCS1L TNNI1 ESYT2 HTRA1 CCT8 PALLD IRF2BPL GCDH DHX9 IDH2 DLD HNRNPH1 TLN2 MYH3 PPP2R1A HBB BCAT2 DBNL DMD PDIA3 ALCAM PBXIP1 MRPL11 COX7C NSUN2 JUP NRBP1 SLC39A7 MTCH2 ALDH1B1 PRKAR2B TECR NDUFS6 RANBP2 MAOB SART3 ESD MXRA7 BGN SYNCRIP HIBCH HYOU1 DLST RUVBL1 DPT U2AF2 COL2A1 LUM TRIM28 NDUFV1 CKMT2 ITGAV FTH1 SBDS THBS1 COXFA4 ADSL NID1 SAMM50 RPS3A KPNA4 GPI XPO7 AP3B1 MCCC2 EXOC4 RNH1 ATP6V1A VAPA CD36 CAP1 ILF3 ALDH6A1 UBTF ATP2A2 ATAD3A TMPO VPS26A CYB5R3 CAPZA2 CACNA2D2 SURF4 CTPS2 NUBPL WFS1 ARPC2 MYL3 PDK2 FUS HADH TOM1L2 ETFA PSMD14 MAPRE1 HACD3 PCK2 HNRNPAB DLAT SORBS1 CLIC1 CCT7 FN3K DPYSL4 AMBP PLXNB2 ALDH18A1 CPT2 MRPL43 RTN4 SRPRA NUCB1 CAND1 DNAJC3 MDH2 NUDT4 CTSB QDPR TPM1

Column: 41598_2021_3907_MOESM9_ESM.xlsx-Differential_Protein_Expression-Gene_name; 41598_2021_3907_MOESM10_ESM.xlsx-Differential_Protein_Expression-Gene_name; 41598_2021_3907_MOESM5_ESM.xlsx-Differential_Protein_Expression-Gene_name; 41598_2021_3907_MOESM8_ESM.xlsx-Differential_Protein_Expression-Gene_name
Caption: analysis of the proteome expression profiles of non-ischemic versus ischemic diseased hearts (Supplementary Tables **6**)  Supplementary Table 6
Genes (1669): OPLAH CDC5L SLC25A24 PFKM TIMM13 NUBPL EIF6 PLCXD3 PSMD3 SYNM EMC1 TBCA STAT1 MRPS25 PPM1A AARS1 LRRFIP2 EIF3K LONP1 WFS1 SNRPD2 LAMA2 SORBS2 MTREX XIRP1 ATP1B2 JUP TBCB MAN2B1 P4HB HUWE1 RPS6 CPOX CDIPT IGF2R PRCP TM9SF4 MRPL45 FAHD1 CYC1 ATP5PF DTNA ARMCX1 SNX5 SDR39U1 RPL22 SORBS1 GIPC1 PXN DPYSL4 CAPNS1 IDH3A ARPC5L ABHD10 PA2G4 SOD2 UCHL3 MCM2 UBE2K RAB5A GDI2 PDK1 PPP5C ALDH18A1 CTSB SNRPA RPL23 RDH14 ENDOG VTN DSG2 EIF4A2 EIF2S1 SNRPD3 PBDC1 ANK3 HADH GNB2 MYH3 DAD1 PCCB GNA11 SKP1 CS ELAVL1 DCTN3 RAB14 IST1 MRPL53 ASPH PACS1 ASMTL TNNI3 CHD4 ACAD9 SPAG7 CNPY2 PRKRA PTBP1 CXADR IDH2 LSM4 CALU MDH2 TOP1 ALCAM FH EFNB3 KHSRP NAGK MYH7 GTPBP1 ATP5ME SVIL MESD COL6A2 ACP1 NUP205 PLGRKT PRUNE1 FMR1 CBX3 ALDH2 DIABLO NDUFA11 DNAJC3 TPM2 TNXB TARS3 APRT ARPC2 EIF4E SGTA CD151 ALDH4A1 LSM6 PLXNA3 EXOC2 BLVRA PON2 PSMC4 MAGOH CSE1L EEF1D DRG1 CCT3 RPL37A NFS1 GOLGB1 STOML2 MRPS18B CTBP1 SERPINB6 RPL6 LRRC47 WDR5 GPX4 RAB6A SSR4 COQ6 MX1 NUP210 DNAJC8 LGALS3BP S100A4 RARS1 DIP2B GLOD4 ETFB MACROD1 RPS11 CTPS2 USP7 CDC37 GCDH CCAR1 HAGH RYR2 TUBB2B PSPC1 PPP1R7 ANO6 MACROH2A2 NPPA ABAT UBQLN2 HTRA1 TBC1D4 CYB5B APPL1 LCLAT1 XRCC6 SRSF10 MYH13 CAPZB CUTA DAP3 DDX19A PYGM USP5 REEP5 PGM1 TCOF1 NAPRT ALYREF HP1BP3 MBOAT7 EHD3 GAPVD1 HSD17B4 TOMM70 SRP14 TP53I3 NOP58 SPEG RPS7 SF1 COX5B HINT1 MYOM1 FSCN1 RPS14 ACADVL LMOD1 FN3K RPS18 PLD3 SLC39A7 PALLD CLU EHD4 ARG2 ACO2 TBCD DPYSL5 ARL6IP5 MDK GYS1 PURA NUP54 PPP2R5A EMD CLIC1 SLC25A1 DUT XRCC5 SRSF7 BCLAF1 TXN THSD4 NDUFA13 POPDC1 RPL11 DMD ZNF207 RAB10 CUX1 IPO7 MYLK3 BCAT2 CCS MB DDOST APOE NNT RPL14 CBX1 GMFB RPS13 MYH11 SRPRA FKBP9 GCAT NAP1L4 SMARCE1 CCDC6 ELOC SNTB2 NDUFB7 APIP PTMS HMGB1 RPS19 VPS13C MFAP2 NDUFAB1 SAMM50 COXFA4 BAG3 STOM HDLBP RPL28 H1-4 TXNDC17 ACADSB YWHAH PSMA5 BAG2 NDUFA12 H1-2 TUBB4A PSMD10 PSMD14 UFL1 MVP MYL2 COPZ1 SYNE2 SLC44A2 NCAM1 PSMD12 PSMC1 ECHDC1 TMOD1 BUB3 IDE ENO3 PDK3 CD109 TLN2 SDHB RPS25 PRMT5 CCAR2 TRIM28 LACTB COX4I1 HDAC2 COX8A GPX7 RAB35 STBD1 HSP90AB1 CPT2 TIMM50 CARS2 API5 NDUFS5 MRPL47 OBSCN TIMCC PCBP1 DARS2 TALDO1 ATP1A3 CARHSP1 KTN1 NAP1L1 CYP51A1 CDH13 MAT2B BLMH TIAL1 NOP56 RPL10A TUBA1B FLII NAPA RPS3A TSLIG3B RPA3 MCM4 HADHB SUPT16H CD36 HPX ATAD3A ANXA7 CLTB UQCRQ PSMB4 LAMB2 TMED4 YWHAG PXDN RPN2 PPP1R12A STMN1 AP2A1 DNAJA3 CPNE1 CCT7 SUCLG1 NDUFS8 RPS8 RABEP1 PRPF8 DPYSL3 NPLOC4 PPP3CA NUP93 DUSP3 PARP1 PRKAR2A RPL36AL SCARB2 ATAD1 FXR1 CAVIN3 AIMP1 MYL3 CAPZA1 RANGAP1 PPFIBP1 ATP5MG SPTAN1 COPS7A CLPP GOT2 LARS1 MMAB ZW10 CASK CDH2 FUNDC2 VPS26A MMUT PDIA3 PSMD9 PCNA SSBP1 MYL9 C4A TMED10 RAP1A IGF2BP3 RAN CTNNB1 SBDS SCO1 ACSL3 TSTD1 FIP1L1 MAP4 AHNAK MAPK1 SPRYD4 EIF3D MRPS5 FAM162A GOLIM4 TECR CAND1 RPL31 DARS1 NDUFS1 VARS1 CUL5 SGPL1 PTGR3 CNP COQ7 RSU1 TXNDC12 PLEKHA6 TP53BP1 RAB1A PAM PTGES2 SPATA20 LRPPRC RBP1 NT5DC2 DNAJB11 PHKA2 NDUFAF7 PSMB6 RPL10 KATNAL2 U2SURP PAFAH1B3 CSTB RPL18 ACTN2 RPL36 CKMT2 KRT8 FASTKD4 TXN2 NUTF2 RPL15 SH3BGR SFN PLN GLG1 ANP32A PSAP ARL8A PCK2 SRI EIF3I MAP1S UBAP2L COL4A2 DHX9 PSMA2 RPS5 PRKAA2 CCT4 PSMB1 THBS1 S100A13 CYB5R1 PARVA AK2 RMDN1 DDX6 TRIM63 SNRPA1 EEF2 TOR1AIP1 KRT14 PREB ARFIP1 ATP5F1D CHMP4B SLK TIMM9 NEK9 RPS12 SDHA PRXL2A PTGFRN CPNE3 MTX2 FAM120A SCAMP3 ANXA11 CRKL SRRT VPS25 HSDL1 AUH PLIN3 PTK7 ITGAV DDX23 DYNLT1 ME2 SARS2 LARS2 MAVS TUBB6 LYPLAL1 RANBP2 TMED9 FUBP1 SFXN1 RHOT1 TMEM256 OGN NDUFA8 MAOB NEBL GPX3 PSIP1 MRPL18 ILF2 UGDH SLIRP PMVK FKBP8 MYOM3 TMEM201 CKAP4 ALDH7A1 UTRN KRT18 AK3 SPCS2 SURF4 FAU NUDT5 MTA2 BDH2 EXOC8 NID2 HSPD1 PDCD5 CAPN1 BCL2L13 PYGL SCFD1 RAB7A HPRT1 ETHE1 PGRMC1 CFL2 COPS6 SFXN3 BCS1L PPIF COPS2 EWSR1 DEK LAMP1 SYNE1 SH3GLB1 SLC1A4 NDUFB9 LAMTOR1 IBA57 DBNL GLB1 SF3B3 GOLGA3 IGK CPNE5 RPL4 TCP1 RAE1 SMCHD1 DNAJB6 PTPRD KGD4 MRPS23 PPCS ACOT13 TIPRL SLC2A1 MCCC2 BCKDHB DDX1 GPD2 SART3 PRPF4 NDUFA5 PCCA CLUH LDHB CAMK2B SLC25A4 MLEC EHD2 SPG7 PITRM1 TGFBI MTIF2 MYO18B LAMTOR2 CLCC1 NUP43 RAB18 BASP1 SMC3 ELOB TST CPS1 SNAP23 RPLP2 FKBP5 FLNC PUF60 APOO RAP2C LASP1 ROCK1 RBM14 DPT MIX23 EMC2 DDX42 MRPL44 XPNPEP3 PFAS RPL7A FBL UQCRH KRT2 RHEB CLYBL SRL PPIC AP3D1 PPP1CC IVD FABP3 UPF1 ENO1 VPS28 FABP5 MYL6 MRPL46 ARVCF DFFA PRPSAP1 STT3B CCT8 DECR1 SCCPDH RPS6KA3 SERPINA1 SLMAP NDUFAF3 EIF2S2 COQ5 DYSF CORO6 RUVBL1 AASS EIF4A1 PSMD1 KPNA6 MRPL11 LNPEP PPIL3 MFAP5 CDK9 NASP TBL1XR1 PSMB3 NID1 CNDP2 A2M TIMM10 UQCRC1 NDUFB8 SFPQ DCTN4 STAU1 DPP7 NDUFA2 PLAA SNRNP200 FKBP4 AP2A2 ZYX COX7A2 GNPDA1 AHSA1 HIBCH HSD17B12 DAG1 DLD NDUFS4 EPB41L3 ATP13A1 ATP6V1B2 EIF3L VCAM1 CD59 PPP2R1A SSRP1 DDX17 RPS17 HDHD5 ERBB2 H1-0 NDUFS6 ADD3 NDUFV2 GRB2 TOLLIP NDUFV3 COX6B1 CPSF7 SH3GL1 MRPL1 HCFC1 PDHX BMP5 RPL19 PYGB RAB5B PRPF31 CSNK2A1 COL4A1 AKAP12 PSMB2 NES GATD3 PGAM5 TARS1 DNM2 LAMA4 SLC25A12 TPT1 ATP5PD MCM7 HNRNPA3 LRRFIP1 PGRMC2 PGP KCTD12 PMPCA UQCRB DLAT SF3A3 DLST PRKAG2 PGLS LMAN2 LUM PDHB ACTR1A WDR37 PFDN2 POLR2E REXO2 SRSF1 TUFM NACA MRPS31 LAMC1 SIRT5 TRIM55 DYNC1H1 EML1 NAE1 LETM1 GNG7 RUVBL2 COL12A1 EPS15L1 IMPA1 RPN1 EIF2B5 UNC45B NCAM2 ACSF2 SPTBN1 PLEKHA7 RRAS2 EMILIN1 RPS27 SEC23IP EXOC4 APEH COL14A1 COX7A1 ITIH1 ADSS1 RPRD1B CUL1 UBTF TBL2 NSUN2 SF3B1 AARS2 FARSB SLC25A6 MTX1 MRPL13 TMTC3 MRPL22 PANK4 PGD RBM25 AAMDC KRT9 COX7C GFM1 QDPR PSMB5 GET3 NQO2 AHCY PCYOX1 SNW1 PPP2CA LBR ACTR2 ISOC1 IGF2BP2 MRPL15 COL18A1 MOGS RPL32 TNNC1 MYH14 CAD PFKL RPS3 UBE2L3 VAT1 GRPEL1 NDUFB3 COPS3 COLGALT1 CYCS HMOX2 USP47 PGM5 PSMD4 PACSIN3 TAGLN ADCY5 NDUFA9 PNN USP9X GNB1 CAV1 VAC14 IMPDH2 LEMD2 ATP5PO MRPS14 RAB1B ANK2 ACAA1 AKR1B1 TIMMDC1 FIS1 CTSZ RPS4X UACA NUCB1 DCAF7 HOMER1 LRPAP1 PDS5B NDUFA6 YARS1 LTBP1 MRPL2 RAB3GAP2 COL1A1 SUMO2 TPP1 POGZ PDAP1 RAB21 RDH13 DHTKD1 RPL13 IMMT MYEF2 ATP6V1A GRSF1 PCBP2 CLGN STRAP GPD1L MYPN CASQ2 RAP1GDS1 APMAP EEF1G DNPEP KPNA4 TOM1 PAFAH1B1 SPHKAP ACSL1 HNRNPAB SMARCB1 PCMT1 VPS45 MRE11 MRPL9 AP3B1 PURB OPA3 SNRPB2 WDR77 NDUFS7 APOBEC2 TOMM40 MRPS15 AGL NHLRC2 EEA1 ESD DDAH1 PREP SYNPO KRT1 TCERG1 TMSB4X SNX3 SCRN1 PRKAR2B HRG PLEKHA5 ISYNA1 COPA MRPL39 MAPK1IP1L GPS1 RNMT PDIA6 COPS4 DDX3X PROS1 ATP6V0D1 ZFR ME3 ALB TMLHE LYPLA2 RPL23A VDAC1 ANXA1 MACF1 ABCB7 MRPS27 NUDT4 SNX2 CCDC22 SLC25A13 RAB9B NUDT21 POSTN PLXNB2 RAD23B RPS9 GAA COPB1 LRRC59 ECHDC3 CRIP2 SCRIB SEC24C NIPSNAP1 ADPRS RPL5 WARS1 TRIM25 HSDL2 ACAT2 SSB FYCO1 PDPR PGAM2 HEBP1 FKBP1A RBMX PKP2 GNAO1 MTCH2 HIBADH ADD2 G3BP2 SLC25A11 PICALM RPL30 RTRAF SGCG ANXA3 LIN7C RHOT2 PEPD SLTM RDX HACD3 PLEC ATP2A2 ETFA EPM2AIP1 ABCB10 P4HA1 CSRP3 CMAS APEX1 ETFDH EML2 YWHAQ FTH1 S100A6 RPS20 RANBP1 PRKAA1 CD81 LMNB1 MRPL4 STX7 ABHD11 CAPZA2 PABPC4 SNU13 MRPL55 LAMB1 EIF3M PRPSAP2 CLPB FUS ITGB1 HEBP2 DPYSL2 ATXN10 LAMA1 ASL DLG1 SLC25A3 FBN2 MRPL40 MYO1C CLTC XPO1 B2M HMGA1 MARCKS ERP44 RPL27 PNPT1 HM13 ALDH6A1 ATP5MF-PTCD1 DCXR USP28 MYOF SEC61A2 CDK5RAP3 RPS23 PHB2 NAGA GHITM CRYZ MYBPC3 NDUFS2 PACSIN2 ERH DBN1 ECHS1 MRPL49 TSFM NRBP1 SRP54 MRPL43 RPS27L PRKDC ACTN4 UBR4 MRPS35 FGA ACAA2 MYOZ2 RPL21 SEC61B TFAM HSPH1 USP14 NDUFB11 LPP S100A1 DDRGK1 UFM1 MYL4 HRC CTNNA1 ACIN1 SPR MLIP CAMK2D SLC8A1 YWHAZ MECP2 PAICS MTHFD1L CTNNA2 ATP1A1 GART PDK2 ACOT9 SRP68 NIPSNAP3B MACROH2A1 H3-7 FEN1 MAGED2 IGF2BP1 AHNAK2 HADHA MTPAP PTPN11 ATE1 DBT MPST MTUS1 CAVIN4 CUL3 NDUFB10 IRF2BPL RPL34 PPP1R12B MIF CYB5A PSMA4 PLPBP SCP2 CKAP5 CBR4 TSC22D2 WNK1 UQCRC2 CELF2 UGGT1 RALA PPP1R12C H1-5 AK4 ALDH9A1 TMX4 FILIP1 BDH1 LMAN1 RAB27A NFU1 LMO7 PFDN4 KPNB1 VWA8 ALDH1B1 PSMC3 NEXN CRABP2 HSPG2 ESYT2 MRPS6 MPI GPC1 HNRNPL MMP15 RAB24 LYPLA1 DDX46 TUBA4A NSFL1C HDGFL3 PRKAG1 IDH3B U2AF1 LPCAT3 CALD1 HMGB2 NDRG2 NARS1 PDXP PSMD11 GPX1 PFN1 CAT STAT3 SERPINH1 ACOX3 COPG2 QKI GTF2I NPM1 SYNCRIP HNRNPH1 LGALS1 PTCD3 CACNA2D2 RPS28 TSN H1-10 LSS CPPED1 HP TPP2 ABCD3 SRPRB ITGB1BP2 AEBP1 ILF3 EEFSEC WARS2 ARHGAP1 RPL9 ADAMTS19 ACTBL2 BANF1 COX6C MRPL41 MYH9 TSC22D4 MYOM2 MRRF SEC63 AFDN DDB1 PBXIP1 MRPL24 ACAD8 MYDGF CADM1 GFPT1 SLC27A6 STRN XPNPEP1 NOMO1 VASP ACADS LRBA ALDH5A1 SLC16A3 DNAJC7 FERMT2 MRPL37 TOM1L2 PABPN1 GPI NIT1 MCM5 HMGCL CAVIN1 EDF1 PALM ACAT1 PSME1 TMEM65 PSMA3 FHL1 UBE3A RAB5C SMARCA1 NCBP1 NMT1 HSPB2 FDPS MTFR1L MYH10 GBE1 DYNC1I2 TRMT10C PSMC2 NAV1 SMARCA4 HSPB8 SUCLG2 SMS RPS24 RRAS BZW2 SNRPD1 PSMC5 ACTG1 FKBP3 BST2 PPOX BGN CAP1 SF3B6 GSPT1 RPL12 NUP155 NLRX1 MXRA7 ACTN1 PSME2 HYOU1 HINT2 RPL29 SND1 TLN1 METTL26 HDGF SUGT1 COL2A1 AGRN MECR RPL8 OCIAD1 BCAP31 U2AF2 ARL3 MTUS2 NDUFV1 SRP9 ATP5MK CD47 OGDH ALAD HNRNPH2 COPB2 MTHFD1 CAPRIN1 COL6A3 PSMB7 CAND2 MAGT1 NSF PPA2 CAMK2A MIA3 OXSR1 TSG101 NIPSNAP3A SNTA1 LDB3 FAF2 ERGIC1 MRPS26 SF3A1 SYNGR2 PIN1 MAPRE2 LANCL1 MFGE8 FDXR APP TMEM14C EIF3E NDUFB5 VDAC2 ELMOD2 EIF3F NCKAP1 SMARCC2 ABCF1 TRIOBP ALDOC SSR1 SCAMP1 USP24 FASN FLNA CORO1C PTPN1 TMPO CISD2 PTRHD1 TNS1 CTNNA3 HACL2 MRPL50 PLRG1 MRPS22 PRPS1 MAOA POLDIP2 EIF5B SLC2A3 HSD17B10 MYL7 LMNA UBE2M FXR2 FBN1 TRAP1 OBSL1 PLOD1 MYH6 MFN2 PFDN5 PRPF19 ACOT1 KARS1 RTCB NONO RPL35A KANK2 PFKP KHDRBS1 VTA1 MCM6 PHKB RACK1 CHCHD3 ANXA6 UQCR10 AGPS SIRT3 AP2M1 VAPA HMGA2 PRDX3 LRP1 DBI IARS2 AFG3L2 EHD1 PPP2R2A NDUFB6 KRT10 DNM1L TPM1 H1-3 IGFBP5 JPH2 NDUFA7 RPA1 CCDC141 LTA4H YBX1 NDUFB4 ATP1A2 MSI2 DNAJC11 MSH2 RAD21 PSMD6 SSR3 TACO1 ECH1 AMBP IPO9 AP2S1 EIF5 CRAT PRKCSH STXBP3 ATP1B3 COPS8 SYNPO2 ERLIN2 CAPN2 C1QBP AIFM1 GLS ISG15 MLYCD TACC2 HNRNPA0 MAT2A TTLL12 SNX12 TINAGL1 NDUFAF4 GYG1 VAPB CENPV ABLIM1 RALB LSM3 NUCLEOLIN BOLA2 DTYMK HDHD3 ENO2 MAPRE1 HMGN3 APOC3 RNH1 PSMD5 DKC1 PAK2 RRBP1 SMU1 COL3A1 ADSL MYH4 VDAC3 ADH5 CKM RAD50 NSDHL PTPN23 TARS2 SNX6 RBM20 CRYM HSD17B8 MRPS28 MATN2 CANX ABCE1 CIRBP SLC25A5 LAMA5 RO60 THRAP3 PFN2 CPSF6 PTGES3 POPDC2 CBR1 HSPB3 PSMD13 XPO7 TIMM8B NIPSNAP2 ASAH1 MRPS7 TTN PRDX1 ERC1 TOP2B EDC4 FARP1 ISCA2 RRAD HTRA2 XRN2 LUC7L2 TMEM109 ARF6 CYB5R3 GNG12 FLOT1 PSMA6 SUPT5H GDI1 GSTM3 PDLIM3 CLIC4 MICAL3 THOC2 SEC22B MRPS34 HTATSF1 TNNI1 TPR SUOX SGCD WDR1 MTDH COX5A SACM1L MED23 ERO1A SF3A2 CCT6A COL15A1 COL1A2 GLRX3 ATP5F1B MANF ATP1B1 HCN4 MSRB3 ATPAF2 NUDT16L1 RPS21 PPP6C RALY PSMD7 RBBP7 NDUFA10 UGP2 GSTM2 EPRS1 HBB TNPO1 L2HGDH SPON1 LMNB2 TF GRHPR EPHX1 EEF1A2 ARPC3 NPNT LSM8 PRPF6 GLRX5 CCDC69 CDC42BPB KIF13A NPEPPS DNAJA2 EMILIN2 ERGIC2 SCO2 PTBP2 DHX15 CCDC127 RPL7 CROCC LLGL1 GMPS STAM ACTR3 MGST3 PIGS RPL18A COL6A1 AK1 SAFB ATP5IF1 RTN4 PDCD10 MAPK14 ARL1 TMX3 NCSTN SPTB STRN3
